Paper: PMC5933810
Gene lists read by software from the paper's tables and supplementary files (Rummagene). Names were converted to human gene symbols, whatever the organism studied; row order is not kept.

Column: pgen.1007352.s009.xlsx-S8_Table-Gene_Symbol
Caption: = 167 [10.4%], ATM (n = 140 [8.7%]), and PMS1 (n = 116 [7.2%]) [**S8 Table**]  Germline VUS identified in cancer genes in CS/CS-like and BRRS.Abbreviations: Chr., chromosome; dbSNP, Single Nucleotide Polymorphism database; 1000G, 1000 Genomes Project; NA, not available; HGMD, Human Gene Mutation Database; DM, disease-causing mutation; OMIM, Online Mendelian Inheritance in Man.(XLSX)  Click here for additional data file
Genes (25): MUTYH, HRAS, POLH, PMS1, ATM, WRN, XPC, MSH6, CDKN2A, SMAD4, MLH1, BRCA2, NSD1, TSC2, RET, APC, ERCC2, TSC1, MSH2, ALK, RB1, MEN1, PMS2, NF1, MET

Column: pgen.1007352.s008.xlsx-S7_Table-Gene_Symbol
Caption: pathogenic and likely pathogenic germline heterozygous variants in 27 genes (Fig 2, S2 Fig, **S7 Table**)  Germline variants identified in cancer genes in TCGA component cancers.Abbreviations: Chr., chromosome; dbSNP, Single Nucleotide Polymorphism database; 1000G, 1000 Genomes Project; NA, not available; HGMD, Human Gene Mutation Database; DM, disease-causing mutation; OMIM, Online Mendelian Inheritance in Man; BRCA, Breast Invasive Carcinoma; THCA, Thyroid Carcinoma; KIRC, Kidney Renal Clear Cell Carcinoma; KIRP, Kidney Renal Papillary Cell Carcinoma; UCEC, Uterine Corpus Endometrial Carcinoma; UCS, Uterine Carcinosarcoma; COAD, Colon Adenocarcinoma; SKCM, Skin Cutaneous Melanoma. *We identified 2 pathogenic germline PTEN heterozygous mutations in one breast cancer patient (c.388C>T, p.R130X) and one endometrial cancer patient (c.518G>A, p.R173H).(XLSX)  Click here for additional data file
Genes (26): MLH1, FH, BRCA1, APC, CDKN2A, MSH2, PMS2, MUTYH, MSH6, ALK, ERCC2, MET, TSC1, BAP1, VHL, ATM, WRN, PMS1, XPC, NF1, NSD1, RET, POLH, SDHB, TP53, BRCA2

Column: pgen.1007352.s010.xlsx-S9_Table-Gene_Symbol
Caption: [10.4%], ATM (n = 140 [8.7%]), and PMS1 (n = 116 [7.2%]) [S8 Table, **S9 Table**]  Germline VUS identified in cancer genes in TCGA component cancers.Abbreviations: Chr., chromosome; dbSNP, Single Nucleotide Polymorphism database; 1000G, 1000 Genomes Project; NA, not available; HGMD, Human Gene Mutation Database; DM, disease-causing mutation; OMIM, Online Mendelian Inheritance in Man; BRCA, Breast Invasive Carcinoma; THCA, Thyroid Carcinoma; KIRC, Kidney Renal Clear Cell Carcinoma; KIRP, Kidney Renal Papillary Cell Carcinoma; UCEC, Uterine Corpus Endometrial Carcinoma; UCS, Uterine Carcinosarcoma; COAD, Colon Adenocarcinoma; SKCM, Skin Cutaneous Melanoma.(XLSX)  Click here for additional data file
Genes (27): ALK, ATM, MET, VHL, SMAD4, WRN, TSC1, FH, ERCC2, TP53, MUTYH, PMS1, MSH2, BRCA2, BAP1, APC, BRCA1, RET, NSD1, SDHB, NF1, PMS2, MSH6, CDKN2A, POLH, XPC, MLH1
